Paper: PMC12008787
Source: Rummagene, which extracts columns of genes from supplementary tables. Genes are given as human symbols even where the study used another organism, and not in the table's order.

Column: 973206300210066.nxml-Table_2-Gene_Symbol
Genes (8): RSAD2, BATF2, OCLN, IFIT1, RASGRP3, IFI44L, IFI27, IFIT3
